Paper: PMC7577958
Gene lists read by software from the paper's tables and supplementary files (Rummagene). Names were converted to human gene symbols, whatever the organism studied; row order is not kept.

Column: NIHMS1620080-supplement-1.xlsx-ST1a__pooled_RNPs-Gene_Symbol
Caption: TFs were selected based on their described roles in murine Treg cell gene regulation (**Supplementary Table 1**)
Genes (41): BACH1, BACH2, CIC, CTRL, ELF1, EOMES, FOXO1, FOXO3, FOXO4, FOXP1, FOXP3, GATA1, GATA3, HIVEP1, HIVEP2, ID3, IKZF2, IKZF4, IRF4, JAZF1, LEF1, MXD1, NCOR1, NFATC2, NR4A1, PRDM1, PRDM2, SATB1, SP4, TBX21, TCF7, TGIF1, XBP1, ZBTB38, ZC3H7A, ZEB1, ZFY, ZNF335, ZNF480, ZNF532, ZNF831

Column: NIHMS1620080-supplement-1.xlsx-ST2a_arrayed_RNPs-Gene_Symbol
Caption: TFs were selected based on their described roles in murine Treg cell gene regulation (**Supplementary Table 1**)
Genes (43): BACH1, BACH2, CIC, CTRL, ELF1, EOMES, EZH2, FOXO1, FOXO3, FOXO4, FOXP1, FOXP3, GATA1, GATA3, HIVEP1, HIVEP2, ID3, IKZF2, IKZF4, IL2RA, IRF4, JAZF1, LEF1, MXD1, NCOR1, NFATC2, NR4A1, PRDM1, PRDM2, SATB1, SP4, TBX21, TCF7, TGIF1, XBP1, ZBTB38, ZC3H7A, ZEB1, ZFY, ZNF335, ZNF480, ZNF532, ZNF831

Column: NIHMS1620080-supplement-1.xlsx-ST2b_arrayed_editing-Gene_Symbol
Caption: TFs were selected based on their described roles in murine Treg cell gene regulation (**Supplementary Table 1**)
Genes (42): BACH1, BACH2, CIC, ELF1, EOMES, EZH2, FOXO1, FOXO3, FOXO4, FOXP1, FOXP3, GATA1, GATA3, HIVEP1, HIVEP2, ID3, IKZF2, IKZF4, IL2RA, IRF4, JAZF1, LEF1, MXD1, NCOR1, NFATC2, NR4A1, PRDM1, PRDM2, SATB1, SP4, TBX21, TCF7, TGIF1, XBP1, ZBTB38, ZC3H7A, ZEB1, ZFY, ZNF335, ZNF480, ZNF532, ZNF831

Column: NIHMS1620080-supplement-1.xlsx-ST3a_TIDE_Treg_Teff-Unnamed_0
Caption: TFs were selected based on their described roles in murine Treg cell gene regulation (**Supplementary Table 1**)
Genes (7): GATA3, HIVEP2, IKZF2, IRF8, MYBL1, SATB1, TBX21

Column: NIHMS1620080-supplement-1.xlsx-ST3b_TIDE_scRNAseq-Unnamed_0
Caption: TFs were selected based on their described roles in murine Treg cell gene regulation (**Supplementary Table 1**)
Genes (10): CIC, FOXO1, FOXP3, GATA3, HIVEP2, IKZF2, IRF4, PRDM1, SATB1, TBX21
